Paper: PMC10975710
Source: Rummagene, which extracts columns of genes from supplementary tables. Genes are given as human symbols even where the study used another organism, and not in the table's order.

Column: vetsci-11-00115.nxml-Table_1-Gene_Name
Genes (13): AKR1D1, BMP15, CLU, CYP19A1, FOS, HSD3B1, KITLG, MMP9, RLN2, SHC2, TIMP1, UGT1A6, ZP2
